Paper: PMC10629159 (part 2 of 3)
Gene lists read by software from the paper's tables and supplementary files (Rummagene). Names were converted to human gene symbols, whatever the organism studied; row order is not kept.

Column: 40478_2023_1673_MOESM5_ESM.xlsx-344996-GENE
Caption: investigating EGFR dynamics in GBM (Additional file 2: Fig. S4D, E and Additional file **5**)  Additional file 5. Mutations identified by whole exome sequencing of GBM cells
Genes (26): ALK, AR, ATM, ATXN1, AURKB, CARD11, CSF1R, DOT1L, ERCC2, FANCD2, FH, HSD3B1, LRP1B, MAP3K1, MAP3K13, MAP3K14, MAP3K4, MST1, MST1R, NOTCH2NLR, PREX2, PTEN, ROS1, SDHA, TERT, TP53

Column: 40478_2023_1673_MOESM5_ESM.xlsx-344998-GENE
Caption: investigating EGFR dynamics in GBM (Additional file 2: Fig. S4D, E and Additional file **5**)  Additional file 5. Mutations identified by whole exome sequencing of GBM cells
Genes (29): ARID5B, BLM, CDK12, CSF1R, DOT1L, EMSY, ETV4, FANCD2, HLA-A, IL7R, KMT2A, MAGI2, MAP3K1, MAP3K4, MSH3, NCOA3, NOTCH2NLR, NOTCH4, PCDH8, PIK3CB, PREX2, RB1, ROS1, RPS6KB2, SRSF2, TCF3, TERT, TP53, XRCC2

Column: 40478_2023_1673_MOESM5_ESM.xlsx-345000-GENE
Caption: investigating EGFR dynamics in GBM (Additional file 2: Fig. S4D, E and Additional file **5**)  Additional file 5. Mutations identified by whole exome sequencing of GBM cells
Genes (30): AURKB, BARD1, CCND2, CSF1R, DNMT1, DNMT3A, EPHA7, ERCC3, GRIN2A, H3-4, HLA-A, IRS2, MAP3K1, MAP3K4, MSH3, MST1, MTOR, NOTCH1, NTRK1, PMS2, PREX2, PRKCA, PRKN, PTEN, PTPRS, STAG1, SUMF1, TCF3, TERT, TP53

Column: 40478_2023_1673_MOESM5_ESM.xlsx-345002-GENE
Caption: investigating EGFR dynamics in GBM (Additional file 2: Fig. S4D, E and Additional file **5**)  Additional file 5. Mutations identified by whole exome sequencing of GBM cells
Genes (30): ABRAXAS1, AIP, ASXL1, ATXN1, AURKB, BARD1, BLM, CD276, CEBPA, CSF1R, FGF9, FGFR4, FLT4, HLA-A, MAP3K1, MAP3K4, MYBL1, NCOA3, NOTCH2NLR, NOTCH4, PIK3CD, POLE, PREX2, PRKCA, RAD51B, SNCAIP, STAT6, STT3A, TERT, TP53

Column: 40478_2023_1673_MOESM7_ESM.xlsx-DK-MG-Gene_Symbol
Caption: transcriptional programs. To this end, we performed microarray analysis on total RNA extracted from **7**  Additional file 7. Differentially expressed genes in DK-MG and U-118 EMP3 KO vs. controls
Genes (1335): AAMP, ABCA1, ABCA6, ABCA7, ABCA9, ABCB1, ABCB8, ABCC9, ABCG2, ABHD12, ABLIM1, ABLIM3, ABR, ACAN, ACAT2, ACKR4, ACP5, ACTA2, ACTC1, ADAM12, ADAM23, ADAM33, ADAMTS5, ADAMTS6, ADAMTS7, ADAMTS9, ADARB1, ADAT2, ADCY2, ADGRG1, ADGRL2, ADGRL3, ADISSP, ADM, ADORA2B, AFAP1L1, AFF2, AFF3, AFG2A, AGA, AGFG2, AGMO, AGT, AHNAK2, AHR, AIFM2, AIFM3, AK5, AKAP12, AKAP6, AKAP7, AKR1C1, AKR1C2, AKR1C3, ALPK2, ALYREF, ANGPT2, ANKRD1, ANKRD29, ANKRD7, ANKS1B, ANLN, ANOS1, ANPEP, ANXA4, ANXA6, APCDD1, APLP1, APOBEC3B, APOD, ARAP2, ARFGEF3, ARHGAP11B, ARHGAP19, ARHGAP29, ARHGDIB, ARHGEF17, ARHGEF26, ARHGEF39, ARL4D, ARL6IP1, ARMCX3, ARMCX4, ARPP21, ARRDC1, AS3MT, ASF1A, ASPM, ASPN, ATAD2, ATAD5, ATP10A, ATP13A2, ATP1A3, ATP2B2, ATRNL1, AUNIP, AURKA, AURKB, AUTS2, AVEN, AXIN2, AZIN2, B4GALNT3, BAIAP2, BAIAP2L1, BANK1, BASP1, BAX, BBS1, BCL2L12, BDKRB1, BEX1, BIRC5, BLM, BORA, BRCA1, BRCA2, BRIX1, BTC, BTG2, BUB1, BUB1B, C11orf87, C18orf54, C1QTNF6, C1S, C1orf198, C1orf53, C1orf54, C3orf80, C4orf46, C5orf34, CA5B, CABCOCO1, CACNA2D3, CACNB4, CADM1, CADM3, CADPS2, CALCOCO1, CALCRL, CALML4, CAMK1D, CAMK2N1, CAP2, CAPG, CARD6, CASP12, CAVIN2, CBL, CCBE1, CCDC126, CCDC138, CCDC150, CCDC18, CCDC190, CCDC34, CCDC54, CCDC85A, CCDC91, CCDC92, CCL2, CCL26, CCN4, CCNA2, CCNB1, CCNB2, CCNF, CCNJ, CCNJL, CCP110, CD24, CD274, CD36, CD47, CD55, CD70, CD82, CD9, CDC14B, CDC20, CDC25A, CDC25C, CDC42, CDC42EP4, CDC45, CDC6, CDC7, CDCA2, CDCA3, CDCA4, CDCA5, CDCA7, CDCA7L, CDCA8, CDH10, CDH18, CDH26, CDH6, CDH8, CDH9, CDK1, CDK2, CDKN1A, CDKN3, CEBPZOS, CELF2, CEMIP, CENPA, CENPE, CENPF, CENPH, CENPI, CENPK, CENPL, CENPM, CENPN, CENPO, CENPQ, CENPW, CEP120, CEP126, CEP128, CEP135, CEP15, CEP152, CEP43, CEP55, CEP70, CEP72, CEP85, CFAP96, CFB, CFH, CFI, CHAF1A, CHCHD6, CHEK1, CHPF, CHRM3, CHRNA5, CHTF18, CIART, CIMAP3, CIP2A, CKAP2, CKAP2L, CKS1B, CKS2, CLIC2, CLIP3, CLIP4, CLN6, CLSPN, CMIP, CMKLR1, CNKSR2, CNOT6, CNRIP1, CNTF, CNTN5, CNTNAP3, CNTNAP3B, COBLL1, COL11A1, COL14A1, COL21A1, COL22A1, COL4A5, COL8A1, COLGALT2, COMMD10, COQ2, CORO2B, COX17, CPA3, CPA4, CPAP, CPE, CPEB2, CPM, CPS1, CPSF4, CPT1A, CPVL, CRABP2, CREBRF, CREG1, CRIP1, CRISPLD1, CRMP1, CSAD, CSRNP3, CSTA, CTBS, CTHRC1, CTSC, CTSF, CTSK, CTSO, CTTNBP2, CX3CR1, CXCL8, CYB5D2, CYB5R1, CYFIP2, CYP1B1, CYP4V2, CYP7B1, CYTH3, DAG1, DAPK1, DBF4, DBF4B, DCBLD1, DCHS2, DCLRE1B, DCN, DCP2, DCPS, DCTPP1, DDB2, DDIAS, DDX39A, DDX46, DEPDC1, DEPDC1B, DEPDC7, DEPTOR, DGKA, DGKG, DHRS1, DIAPH3, DIPK2A, DKK2, DLGAP1, DLGAP5, DMPK, DNAH11, DNAI3, DNAI4, DNAJC15, DNAJC17, DNAJC22, DNAJC4, DNER, DNMT3B, DOCK5, DPF3, DPT, DRC3, DRD2, DSG2, DTX3, DTYMK, DUSP10, DUSP15, DYNC1I1, DYRK1B, E2F1, E2F8, ECI1, ECM1, ECM2, ECT2, EDA2R, EDN1, EDNRA, EEIG1, EFCAB11, EFHC2, EFNB1, EGR2, EHD4, EIF4E3, ELAPOR2, ELAVL2, ELN, ELOVL7, EMCN, EME1, ENC1, ENPP4, EPB41L4B, EPDR1, EPHA4, EPHA5, EPHB2, ERBB4, ERCC2, ERCC6L, ESCO2, ETNK2, EVA1A, EVC2, EXO1, EXOSC2, EXOSC8, EXOSC9, EYA1, EZH2, F2RL1, F3, F8, FABP3, FABP4, FAIM2, FAM110B, FAM171B, FANCA, FANCB, FANCD2, FANCG, FANCI, FANCM, FAS, FAXDC2, FBL, FBLN5, FBN2, FBXO27, FBXO32, FBXO44, FBXO45, FBXO5, FBXW7, FEN1, FGD4, FGF10, FGF7, FGL2, FHIP1A, FHOD3, FIRRM, FKBPL, FLRT2, FNDC4, FOLR1, FOXD1, FOXG1, FOXM1, FOXO1, FOXS1, FRMD4B, FRMD5, FRY, FSD1, FST, FUCA1, FUZ, FYCO1, FZD6, FZD7, G2E3, GABPB2, GAL3ST4, GALM, GALNT13, GALNT16, GALNT5, GAP43, GAS1, GAS2L3, GBA1, GCA, GCNT4, GEMIN4, GEN1, GFPT2, GGCT, GGH, GHR, GINS1, GINS2, GINS3, GINS4, GK, GLB1L, GLS, GMNN, GPC3, GPC4, GPC6, GPN3, GPNMB, GPR155, GPR85, GPX3, GPX7, GRAMD1C, GREM1, GRIA2, GRIA4, GRIK2, GRK4, GRK5, GRK6, GRWD1, GSN, GTF2IRD2B, GTPBP1, GTSE1, GUCY1A2, GYPC, H1-2, H1-3, H1-4, H1-5, H2AC11, H2AC12, H2AC13, H2AC14, H2AC15, H2AC21, H2AC4, H2AC8, H2AX, H2AZ1, H2BC11, H2BC13, H2BC17, H2BC18, H2BC3, H2BC5, H2BC9, H3C1, H3C10, H3C11, H3C13, H3C15, H3C2, H3C3, H3C7, H3C8, H4C1, H4C11, H4C12, H4C13, H4C2, H4C3, H4C4, H4C9, H6PD, HAPLN3, HASPIN, HAUS1, HAUS8, HBEGF, HDAC5, HDAC9, HEPH, HEY2, HGSNAT, HHIP, HIP1, HJURP, HLA-DPB1, HMCN1, HMGA1, HMGB2, HMGB3, HMMR, HNMT, HROB, HSP90B1, HSPA4L, HSPB6, HSPB7, HSPBAP1, HTR2A, HYKK, HYLS1, ICA1, ICAM2, ID2, IDUA, IFFO1, IFITM10, IFRD2, IFT27, IGF1R, IGFBP2, IGFBP3, IGFBP5, IGSF1, IL13RA2, IL18, IL18R1, IL1B, IL22, IL33R, IL7R, IMP4, IMPDH1, INCENP, ING1, INPP4B, INSYN1, INTS6L, IPO4, IQCN, IRF1, IRS2, ISYNA1, ITGA4, ITGA6, ITGB3, ITGB3BP, ITGB8, ITPK1, ITPR3, ITPRIPL1, JAM2, JCAD, JCHAIN, JPT1, KANSL1L, KCNB1, KCNG1, KCNH1, KCNIP3, KCNJ2, KCNJ3, KCNJ8, KCNK2, KCNMB2, KCNN2, KCNN4, KCNQ5, KCTD16, KCTD4, KGD4, KIAA0040, KIAA1549L, KIF11, KIF14, KIF15, KIF16B, KIF18A, KIF18B, KIF20A, KIF20B, KIF22, KIF23, KIF24, KIF2C, KIF4A, KIFC1, KITLG, KLF5, KLHL24, KLHL41, KNL1, KNSTRN, KPNA2, KRT18, KYNU, L1CAM, LAMA1, LAMA2, LAMB2, LAPTM5, LAS1L, LBH, LBR, LCA5L, LCORL, LCTL, LDB2, LDLRAD4, LEF1, LGALS3BP, LGR5, LHX8, LHX9, LIG1, LIMCH1, LIN54, LIN7A, LIN9, LIPE, LIPG, LMNB1, LPAR6, LPCAT1, LPXN, LRP1, LRP4, LRRK2, LRRN4CL, LSAMP, LUM, LURAP1L, LUZP2, LY6K, MAD2L1, MAMDC2, MAN2B2, MANBA, MANF, MANSC1, MAP2, MAP2K6, MAP6, MARCHF1, MARCHF3, MARCHF8, MARK1, MASTL, MCCC2, MCM10, MCM2, MCM3, MCM5, MCM7, MCM8, MCTP1, MDC1, MDM2, MECOM, MED30, MEF2A, MELK, MEOX2, MERTK, MEST, METTL17, MFAP3L, MFAP4, MFAP5, MFGE8, MFSD6, MGLL, MGME1, MID1, MIF, MILR1, MIS12, MIS18A, MIS18BP1, MIX23, MKI67, MLPH, MLXIP, MMAA, MME, MMP19, MMS22L, MND1, MNS1, MOXD1, MPP4, MR1, MRAP2, MRGBP, MRPL18, MRPL22, MRPL58, MSTN, MT1E, MT1F, MTBP, MTFR1, MTFR2, MTHFS, MTMR11, MTRR, MXRA5, MXRA8, MYBL2, MYC, MYCT1, MYEF2, MYL1, MYO1D, MYO5B, MYOCD, MYOZ2, MYPN, MZT1, NAA10, NANS, NAP1L3, NASP, NAV2, NCALD, NCAPD2, NCAPG, NCAPG2, NCAPH, NDC1, NDC80, NDRG1, NDRG4, NDST3, NDUFAF2, NDUFS7, NEDD4L, NEIL3, NEK2, NEK3, NES, NET1, NETO1, NFASC, NFATC1, NFE2L3, NFIL3, NGEF, NHEJ1, NIBAN1, NIF3L1, NIPAL3, NKAIN2, NMNAT2, NOC4L, NOP16, NOVA1, NPY1R, NR3C2, NRM, NRN1, NRXN3, NSMCE4A, NT5DC2, NTF3, NTN4, NTRK2, NTRK3, NUAK1, NUF2, NUP107, NUP35, NUP37, NUP85, NUP93, NUSAP1, OCIAD2, OGFRL1, OGN, OIP5, OLFM2, OLFML2A, OMD, ONECUT1, OPN3, OPN4, OR10H3, ORC1, ORC6, OSR2, P4HTM, PAM, PAMR1, PAPSS2, PARD3B, PARM1, PARP2, PARPBP, PBK, PCBD1, PCCA, PCDH1, PCDH10, PCDH7, PCDH9, PCDHB16, PCDHB3, PCLO, PCMTD2, PCNX2, PCSK5, PCYOX1L, PDCD1LG2, PDE4DIP, PDE7B, PDE8A, PDE9A, PDLIM1, PDLIM3, PDSS1, PFAS, PFKP, PGAP1, PGF, PGM5, PGP, PGR, PHLDA3, PIK3R3, PIM1, PIMREG, PJVK, PKD2, PLA2G4A, PLCXD1, PLEC, PLEKHH2, PLK1, PLK4, PLPP2, PLPP3, PLPP4, PLPPR1, PLPPR4, PLSCR1, PLSCR4, PLXDC1, PLXDC2, PLXNA3, PLXNA4, PNRC1, POC1A, PODXL, POLA2, POLE2, POLE3, POLQ, POLR1E, POLR3G, POP7, POU6F1, PPA1, PPFIA2, PPFIBP2, PPIE, PPIF, PPIH, PPIL6, PPM1H, PPM1M, PPP1R14C, PPP2R2B, PPP2R5A, PRC1, PRDX2, PRIM2, PRKAG2, PRKD2, PRMT2, PROS1, PRPF4, PRR11, PRSS35, PSIP1, PSMB8, PSMB9, PSMC3IP, PSRC1, PTCHD4, PTGER2, PTGIS, PTGS1, PTK7, PTPN22, PTPRB, PTPRC, PTPRO, PTPRZ1, PTTG1, PTX3, QSOX2, QTRT2, RAB11FIP2, RAB27B, RAB2A, RAB7B, RAB8B, RABL3, RACGAP1, RAD1, RAD51, RAD51AP1, RAD54L, RAD9A, RAMP1, RANBP1, RANBP3L, RANGAP1, RAPGEF6, RASA4, RASL10B, RASSF2, RASSF4, RCAN2, RCAN3, RCL1, RECQL4, REEP1, REEP4, RERG, RFC2, RFC3, RFC4, RFC5, RFTN2, RGL1, RGS10, RGS2, RGS5, RHPN2, RIN2, RNASEH2A, RNASEL, RNF144B, RNLS, ROBO2, ROCK1, ROCK2, RPA3, RPL39L, RPP30, RPS25, RPS6KA1, RPS6KA6, RRAS2, RRM2, RRM2B, RSPO2, RSRP1, RTL8C, RTTN, RUMY1, RUMY2, RUMY3, RUMY4, RUNX2, RUVBL2, RXFP1, SAAL1, SACK1D, SAMD5, SAMD9L, SART1, SASS6, SATB1, SCARA3, SCD, SCG5, SCN2A, SCN3A, SCN9A, SCRG1, SCUBE3, SDC4, SDCCAG8, SDF2L1, SDHAF3, SEC61G, SEL1L3, SELENOP, SELL, SEMA3C, SEMA3D, SEMA3E, SEMA5A, SEMA6A, SERPINF1, SERPINI1, SERTAD2, SESN1, SESN2, SESN3, SFRP4, SFTPD, SGCD, SGK1, SGO1, SGO2, SH2B3, SH2D4A, SH3D19, SHB, SHC4, SHCBP1, SIGLEC15, SINHCAF, SIPA1L1, SIPA1L2, SKA1, SKA3, SKP2, SLC12A8, SLC15A4, SLC16A2, SLC16A7, SLC19A1, SLC1A1, SLC1A3, SLC25A10, SLC25A19, SLC25A27, SLC25A37, SLC26A4, SLC27A1, SLC29A2, SLC2A12, SLC2A6, SLC35D4, SLC35E3, SLC35F5, SLC38A4, SLC39A10, SLC40A1, SLC43A1, SLC43A3, SLC44A5, SLC46A3, SLC7A8, SLC9A9, SLF1, SLIT3, SLITRK1, SLITRK4, SLITRK6, SLX4IP, SMC2, SMC4, SMS, SNAI1, SNED1, SNRNP48, SNRPA, SNRPB, SNRPC, SNRPF, SNX5, SOD3, SORCS2, SORD, SORT1, SPAG5, SPARCL1, SPATA18, SPC24, SPC25, SPDL1, SPHK1, SPOCD1, SPRY1, SPRY3, SPTAN1, SRGN, SSBP2, SSC5D, SSPN, SSX1, ST20-MTHFS, ST8SIA1, ST8SIA4, ST8SIA5, ST8SIA6, STARD3NL, STAT2, STC1, STIL, STING1, STK32C, STMN3, STPG1, STRIP2, SUCNR1, SULF1, SUN2, SUPT3H, SUSD1, SUSD4, SUV39H1, SUV39H2, SVEP1, SYNC, SYNGR1, SYNM, SYPL2, SYTL5, TACC3, TAP2, TARS3, TBC1D12, TBC1D19, TBX3, TCEA3, TCEAL7, TCF19, TCIM, TCOF1, TCP11L2, TENM4, TET2, TEX30, TEX9, TFAM, TFEC, TFPT, TFRC, TGFB3, TGFBI, TGM2, THAP10, THBS3, THOC3, THRB, TICRR, TIMELESS, TIMM8A, TIMP3, TIPARP, TK1, TLE3, TLE4, TLN2, TMC7, TMEFF2, TMEM117, TMEM131L, TMEM150C, TMEM154, TMEM200A, TMEM216, TMEM255A, TMEM47, TMEM59L, TMEM71, TMEM97, TMPO, TMSB15A, TMTC1, TMTC2, TNFAIP8, TNFRSF10B, TNFRSF11B, TNFSF18, TNFSF4, TOB1, TOMM40, TOP2A, TOPBP1, TOX, TP53, TP53I3, TP53INP1, TPD52, TPK1, TPPP3, TPRKB, TPX2, TRABD2A, TRAF1, TRAIP, TRAP1, TRIL, TRIM14, TRIM22, TRIM59, TRIM9, TRIP13, TRMT9B, TRMU, TROAP, TRPC4, TRPM3, TSC22D3, TSNAX, TSPAN1, TSPAN15, TSPAN18, TSPAN2, TSPAN7, TTC12, TTC39C, TTF2, TTK, UBE2C, UBE2S, UBE2T, UCP2, UHRF1, UMPS, UNC13A, UNC5C, UPF1, UPP1, UTP14A, VIT, VPS35L, VRK1, VSNL1, WDR4, WDR62, WDR76, WFDC1, WT1, XPC, XPNPEP3, XRCC2, XRCC3, XRCC4, XYLT1, YPEL2, ZBTB7C, ZDHHC15, ZDHHC4, ZGRF1, ZIK1, ZKSCAN7, ZMAT1, ZMAT3, ZNF101, ZNF135, ZNF229, ZNF267, ZNF273, ZNF334, ZNF385D, ZNF415, ZNF454, ZNF483, ZNF486, ZNF512, ZNF519, ZNF521, ZNF572, ZNF660, ZNF678, ZNF680, ZNF697, ZNF703, ZNF718, ZNF823, ZNF85, ZNF93, ZSCAN32, ZWILCH, ZWINT

Column: 40478_2023_1673_MOESM7_ESM.xlsx-U-118-Gene_Symbol
Caption: transcriptional programs. To this end, we performed microarray analysis on total RNA extracted from **7**  Additional file 7. Differentially expressed genes in DK-MG and U-118 EMP3 KO vs. controls
Genes (1103): ABCA1, ABCF2, ABCG2, ABHD17C, ABHD4, ABLIM1, ACER3, ACKR3, ACKR4, ACOT1, ACP3, ACSM3, ACTR3B, ADA, ADAM19, ADAM22, ADAMTS12, ADAMTS14, ADAMTS15, ADAMTS5, ADAMTS7, ADAMTSL5, ADAT2, ADCY8, ADD3, ADGRG1, ADGRL2, ADGRL3, ADH1B, ADH7, ADORA1, ADTRP, AFF3, AGPAT5, AGT, AHCYL2, AK4, AK5, ALDH3A1, ALDH3A2, ALG10, ALK, AMPH, ANGPTL5, ANKLE2, ANKRD30B, ANTXR1, ANXA6, AOX1, AP1S3, APOBEC3F, ARG2, ARHGAP15, ARHGAP22, ARHGAP42, ARHGAP6, ARHGEF28, ARID5B, ARL15, ARL4A, ARMC9, ARMCX3, ARSD, ASCL1, ASF1B, ASNS, ASPN, ASS1, ATAD2, ATAD3B, ATAD5, ATG7, ATP1B1, ATP6V0A2, ATP6V1G2, ATP9A, ATXN1, AUNIP, AUTS2, AVL9, B3GNT5, B4GALT6, BAIAP2L1, BBOF1, BBS1, BCAM, BCL2A1, BCL7B, BDKRB1, BDKRB2, BEX1, BGN, BHLHE41, BICC1, BIN1, BKGD, BMERB1, BMPER, BMPR1B, BMPR2, BNIP3, C12orf60, C1GALT1, C1QL1, C1orf159, C1orf198, C1orf94, C3, C5orf34, C6orf52, CABLES1, CABLES2, CACNA1C, CACNA2D3, CACNB4, CADM1, CALCOCO1, CALCRL, CALHM5, CAPN3, CAPN5, CARD6, CASP2, CBLN2, CBLN3, CBX3, CCDC102B, CCDC15, CCDC30, CCDC40, CCL2, CCM2, CCN1, CCN2, CCN4, CCNE2, CCNG2, CD4, CD58, CD70, CDC25A, CDC45, CDC6, CDCA2, CDCA5, CDCA7, CDCA7L, CDH10, CDH12, CDH18, CDH6, CDH7, CDT1, CELF2, CEMIP, CENPH, CENPM, CENPQ, CEP152, CERCAM, CFAP206, CFAP418, CFH, CFI, CH25H, CHAF1A, CHAMP1, CHCHD3, CHI3L1, CHI3L2, CHN1, CHODL, CHRDL1, CHRM3, CIITA, CLCA2, CLDN12, CLDN34, CLIC2, CLIP1, CLIP3, CLN6, CLVS1, CMAS, CMKLR1, CMPK2, CMTM3, CNTNAP2, COL12A1, COL14A1, COL1A1, COL21A1, COL27A1, COL4A1, COL4A5, COL5A1, COL5A2, COL6A3, COL8A1, COLEC10, COX17, COX6C, CPA3, CPAP, CPE, CPLANE1, CPM, CPSF4, CRABP2, CRISPLD2, CSMD3, CSN1S1, CSRNP3, CSRP2, CST1, CST2, CST4, CTDSPL, CTNNA2, CTNND2, CTSC, CXADR, CXCL12, CXCL16, CXCL2, CXCL3, CXCL8, CYB561, CYBRD1, CYCS, CYFIP2, CYP1B1, CYP39A1, CYSLTR1, DAAM1, DAAM2, DAB2, DACT1, DAPK1, DBF4, DCLK2, DCN, DDIT4, DDX11, DDX3Y, DDX56, DENND3, DEPTOR, DERL1, DGAT2, DGKB, DHCR24, DHRS12, DIO2, DIPK1A, DIXDC1, DKK2, DLC1, DMD, DMKN, DNAI4, DNAJB2, DNAJB6, DNAJC2, DNAJC4, DNAJC6, DNER, DNMT3A, DOK6, DPP4, DPT, DSEL, DTL, DTX4, DUS3L, DUSP4, DUSP6, EDEM1, EDNRA, EFNA5, EGR3, EHBP1, EHF, EIF1AY, EIF4EBP1, ELAPOR2, ELMOD1, ELN, ELOVL4, EME1, ENAH, ENPP2, ENPP4, ENY2, EPB41L3, EPB41L4B, EPHA2, EPHA4, EPHA5, EPHB2, EPHX1, ERAP2, EREG, ERICH1, ESCO2, ESM1, ETS2, ETV1, ETV5, EVL, EXD2, EXO1, EXOSC8, EYA1, EYA2, EZH2, F3, FAM117B, FAM171B, FAM234B, FAM8A1, FAM9A, FANCA, FANCD2, FAP, FAR2, FASN, FAT4, FAXDC2, FBL, FBLN5, FBN1, FBXW7, FDCSP, FDFT1, FDPS, FEN1, FGD6, FGF12, FGF18, FGF7, FGL2, FHL1, FHOD3, FIBIN, FIGNL1, FKBP4, FLRT2, FLRT3, FMO3, FMO4, FNBP1L, FOSL1, FRMD4B, FRRS1, FSHR, FSTL5, FZD1, FZD7, GABARAPL1, GABRA3, GABRB1, GABRQ, GALM, GALNS, GALNT12, GALNT16, GALNT5, GAREM1, GASK1B, GBP2, GDF5, GDNF, GEM, GGCT, GGH, GHR, GINS2, GINS3, GINS4, GLB1L, GLCCI1, GLIPR2, GLIS3, GLT8D2, GLUL, GNA12, GPAT3, GPC4, GPR15, GPR155, GPR160, GRB10, GRIA3, GRPR, GSDME, GSN, GSR, GUCY1A2, GUCY1B1, H1-0, H1-6, H2AC4, H2AC8, H2BC11, H2BC13, H2BC14, H3C1, H3C11, H3C15, H3C2, H3C7, H3C8, H4C1, HAS2, HAS3, HDAC9, HECW1, HES1, HEY1, HEY2, HIBADH, HLA-DPA1, HLA-DPB1, HLA-DRA, HLA-DRB1, HMCN1, HMGA1, HMGA2, HOMER1, HPS3, HRH1, HROB, HS6ST2, HS6ST3, HSD17B11, HSPB7, HTATIP2, HTR2A, HYCC1, IBSP, ID2, IDUA, IFRD2, IGF1R, IGF2BP2, IGF2BP3, IGFBP1, IGFBP4, IGFBP5, IGSF1, IGSF3, IGSF9B, IL13RA2, IL1R1, IL1R2, IL36B, INPP4B, INPP5A, INSIG1, INSYN2B, INTS10, INTS15, IQSEC1, IRAK2, IRF1, IRF9, ITGA11, ITGA8, ITGBL1, ITPKB, JAG1, JAM2, JAM3, KBTBD2, KCNB1, KCNE4, KCNH5, KCNJ2, KCNK2, KCNK6, KCNMB2, KCNN4, KCNT2, KDM5B, KHDRBS3, KIAA0930, KIF13B, KIF15, KIF26B, KIFAP3, KIR2DL4, KITLG, KLHL13, KLHL29, KLRC2, KLRC3, KNTC1, KRT14, LAMP2, LBH, LDB2, LEF1, LGALSL, LGR4, LIMCH1, LIMK1, LIN7A, LINGO1, LMBR1, LONRF1, LOXL3, LPCAT2, LPIN2, LPL, LRFN5, LRIG3, LRP1B, LRP4, LRP8, LRRC15, LRRC17, LRRC27, LRRC8B, LRRCC1, LRRTM2, LRRTM4, LSAMP, LSM5, LTBP4, LUZP2, LY96, LYPD1, LYPLA1, MAFB, MAGEC1, MAGEC2, MALL, MALSU1, MAML3, MAN1C1, MANEAL, MAPRE2, MARCHF3, MASP1, MBD5, MBIP, MCM2, MCM4, MCM5, MCM7, MCTP2, MDGA2, MED11, MEF2A, MEIS1, MEIS3, MEPCE, MERTK, MEST, MFAP2, MFAP4, MFSD2A, MGAM2, MGAT5, MICAL2, MICOS10-NBL1, MIF, MIOS, MKX, MMP16, MMP19, MN1, MOXD1, MPDZ, MPP4, MR1, MRAP2, MRAS, MRC2, MRGPRF, MRM2, MRPL13, MRPL15, MRPS28, MSRA, MT1E, MTARC2, MTBP, MTERF3, MTHFD2, MTSS1, MTURN, MYB, MYC, MYEOV, MYL9, MYLK, MYO5B, MYPN, NAA11, NAALADL1, NADSYN1, NALCN, NAMPT, NANOS1, NAP1L2, NAV1, NAV3, NBL1, NCAM1, NCAPG2, NCKAP1L, NCKAP5, NCOA1, NCR3LG1, NDN, NDUFAF6, NECTIN1, NEDD4L, NEIL2, NEMP1, NEO1, NFATC4, NHERF2, NID1, NID2, NLGN1, NLGN4Y, NLRP1, NME5, NMNAT2, NMU, NNMT, NOC4L, NOP16, NOX4, NPC1, NPTX1, NQO1, NR2C2, NR2C2AP, NR3C2, NR4A1, NRG1, NRXN3, NSMAF, NSMCE2, NT5C3A, NTF3, NTM, NTS, NTSR1, NUDCD1, NUDT1, NUP205, NUP42, OAS2, ODAD1, OGN, OLFM1, OLFM2, OLFML1, OLFML2A, OLFML2B, OLFML3, OMD, OPN3, OR4A16, ORC1, ORC6, OSBPL10, OSBPL3, OSGIN2, OTUD6B, P3H1, PAG1, PAGE2, PAGE2B, PAGE5, PAK3, PALM2AKAP2, PALMD, PAM, PAPPA, PARD6B, PAXIP1, PBLD, PBXIP1, PCDH11X, PCDH11Y, PCDH17, PCDH18, PCDH7, PCDHB10, PCDHB11, PCDHB13, PCDHB14, PCDHB15, PCDHB16, PCDHB2, PCDHB3, PCDHB5, PCDHB6, PCDHB7, PCDHB8, PCDHB9, PCED1A, PCLO, PDE1A, PDE4D, PDE4DIP, PDE7B, PDGFD, PDGFRB, PDGFRL, PDK1, PDK3, PDP1, PELI2, PEX5L, PGAM5, PGM2L1, PHACTR2, PHF20L1, PHGDH, PHLDA2, PI15, PIK3R1, PINLYP, PJVK, PKMYT1, PLA2R1, PLAUR, PLCB4, PLCD4, PLEKHA1, PLEKHA2, PLEKHH1, PLEKHH2, PLK2, PLN, PLP1, PLPPR4, PLSCR4, PLXDC1, PLXDC2, PLXNA2, PLXNC1, PMEPA1, PNLIPRP3, PODXL, POLA2, POLD2, POLE, POLQ, POLR1F, POLR2K, POLR3G, POP1, POP7, POPDC1, POSTN, PPARG, PPFIA2, PPL, PPM1L, PPP1R35, PPP1R3C, PPP1R3F, PPP2R2B, PRDM1, PRDM11, PREX1, PRIM1, PRKAG2, PRKAR2B, PRKCE, PRKD1, PRKDC, PRKRIP1, PRRG4, PRRX2, PRSS12, PSAT1, PSCA, PSMG3, PSRC1, PTDSS1, PTGER2, PTGFR, PTGFRN, PTGS1, PTK2, PTPN13, PTPN22, PTPN23, PTPRD, PTPRG, PTPRS, PTTG1, PXDN, PXYLP1, PYROXD1, QDPR, QPRT, RAB27B, RAB30, RAB38, RAB7B, RAD18, RAD51, RAD54L, RAD54L2, RANGAP1, RAP1GAP2, RASA4, RASSF2, RCAN2, RECQL4, REEP4, RFC2, RFC3, RFC5, RFLNB, RFPL4A, RFT1, RFTN2, RGCC, RGL1, RGS17, RGS20, RGS7, RGS9, RHBDD2, RHOB, RHOBTB1, RHOBTB2, RNASEH2A, RNASET2, RNF126, RNF128, RNF130, RNF144A, RNF150, RNF182, ROPN1L, ROR1, RPA2, RPA3, RPS4Y1, RPS4Y2, RRAGB, RRP7A, RSRP1, RUNDC3B, S1PR1, S1PR2, SAMD1, SBSN, SCARB1, SCD, SCG2, SCN2A, SCN3A, SCRN1, SDSL, SEC61G, SECTM1, SEL1L3, SELENOM, SELENOP, SELL, SEMA3C, SEMA3E, SEMA4B, SEMA5A, SEMA5B, SEMA7A, SEPTIN6, SERPINF1, SERPINH1, SERPINI1, SERTAD4, SESN2, SESN3, SFR1, SFRP4, SGCD, SH3BGRL, SH3BGRL2, SH3RF1, SH3TC2, SIDT2, SIK1, SIPA1L2, SIX1, SLC14A1, SLC16A4, SLC16A6, SLC25A10, SLC25A27, SLC25A6, SLC26A4, SLC29A4, SLC2A10, SLC2A12, SLC38A4, SLC39A14, SLC47A2, SLC6A15, SLC6A8, SLC7A11, SLC7A14, SLC7A8, SLC8B1, SLC9A9, SLIT2, SLITRK3, SLITRK5, SLITRK6, SLPI, SMARCA1, SMIM19, SMIM29, SMTN, SMYD3, SOCS2, SOD2, SORT1, SOX2, SOX4, SPANXB1, SPATA20, SPOCK1, SPOUT1, SPP1, SPRY1, SPRY2, SPRY3, SPRY4, SPRYD3, SRC, SREBF2, SRSF8, ST6GAL2, ST6GALNAC3, ST6GALNAC5, ST8SIA4, STARD10, STARD3NL, STARD5, STC1, STC2, STON2, STRIP2, STS, STX1A, SULT1C2, SYT1, SYT7, TAGLN, TANC1, TANC2, TARBP1, TARS3, TAX1BP1, TBC1D19, TBC1D2B, TBC1D31, TBCK, TBX15, TBX2, TBX20, TBX3, TCEA1, TCF12, TCP11L2, TECRL, TENM1, TENM2, TENM3, TENT5C, TESPA1, TET2, TEX30, TFEC, TGFB3, TGFBI, THBS1, THBS2, THOC3, THSD7A, THY1, TIGD7, TIMELESS, TIMP3, TIMP4, TK2, TLE1, TLR1, TLR4, TM2D3, TMEFF2, TMEM116, TMEM119, TMEM131L, TMEM150A, TMEM156, TMEM158, TMEM168, TMEM171, TMEM182, TMEM209, TMEM255A, TMEM26, TMT1B, TMTC2, TNFRSF10B, TNFRSF11B, TNFRSF21, TNFSF12-TNFSF13, TNNC1, TNS3, TNXB, TOGARAM1, TOMM7, TOPBP1, TP53I11, TP53I3, TP53INP2, TPD52, TPD52L1, TRAPPC6B, TRIB1, TRIB3, TRIM16, TRIM22, TRIM59, TRIM9, TRO, TRPV3, TSEN2, TSKU, TSLP, TSPAN12, TSPAN15, TSPAN6, TSPAN9, TTC29, TTN, TWIST2, TXLNG, UACA, UBASH3B, UBE3C, UBXN8, UCHL1, UGT8, UPP1, UTY, VASN, VAT1L, VDR, VIT, VLDLR, VRK1, VSNL1, VSTM4, WASHC2C, WDFY1, WNK1, WNT9A, XRCC2, XRCC3, XTBD1, YPEL2, YPEL3, ZBTB10, ZCCHC8, ZEB1, ZFAND1, ZFPM2, ZHX1-C8orf76, ZIC2, ZMAT3, ZNF215, ZNF268, ZNF367, ZNF385D, ZNF502, ZNF503, ZNF512, ZNF521, ZNF594, ZNF608, ZNF610, ZNF641, ZNF710, ZNF713, ZNF891, ZNRF2, ZSCAN31
